Source: Rummagene, which extracts columns of genes from supplementary tables. Genes are given as human symbols even where the study used another organism, and not in the table's order.

Genes (210): A2ML1, ADAM12, ADAMTS12, ADAMTS16, ADAMTS2, ADH7, ADIPOQ, AEBP1, AKR1B10, AKR1B15, ALDH3A1, ANTXR1, APELA, APOA4, ARSI, ATP4A, ATP4B, BGN, BPIFB2, C5orf46, C6orf58, CALML3, CAPN14, CBLIF, CD5L, CEL, CGB5, CHGB, CLCA4, CLDN17, CLDN8, COL10A1, COL11A1, COL1A1, COL1A2, COL3A1, COL5A1, COL8A1, COMP, CPA1, CPA2, CPLX2, CPXM1, CPZ, CRCT1, CRISP3, CRNN, CRP, CST1, CST2, CST4, CTRB1, CTRB2, CWH43, CYP24A1, CYP4B1, DEFB4B, DKK2, DPYSL5, DYNAP, EPYC, FABP12, FABP4, FAP, FGA, FGF3, FMR1NB, FNDC1, GAS1, GAST, GBP6, GFPT2, GKN1, GKN2, GRP, GSTA3, GSX1, GUCA1A, HAO1, HAS1, HTR4, HTRA3, IBSP, IGFL2, IGFL3, IL17REL, IL36A, INHBA, ISLR, ITGA11, ITGBL1, IVL, KCND2, KIF1A, KLK5, KPRP, KRT13, KRT14, KRT24, KRT4, KRT5, KRT6A, KRT6C, KRT73, KRT78, KRTAP3-1, KRTDAP, LBX1, LCE3D, LCE3E, LGALS9B, LGALS9C, LOX, LRRC15, LUM, MAGEC2, MAGEL2, MAL, MATN3, MEDAG, MFAP2, MMP11, MMP13, MMP2, MT1H, MUC16, MUC21, MUC22, MUC5AC, MUCL3, NALCN, NKAIN4, NKX6-2, NOX4, NPR3, NTM, NTS, OLFML2B, OR4K5, OR51Q1, OTOP3, P4HA3, PAEP, PAGE1, PAGE5, PCSK1, PDGFRL, PGA4, PLA2G1B, PLPP4, PNLIPRP3, PODNL1, POSTN, PRRX1, PRSS1, PTPRN, REG3A, REG3G, RETN, RHCG, RHOXF2, RTL1, S100A7, SAGE1, SBSN, SDR9C7, SERPINA7, SERPINA9, SERPINB12, SERPINB13, SFRP2, SFRP4, SLC24A2, SLC5A5, SOSTDC1, SPARC, SPINK7, SPP1, SPRR2A, SPRR2B, SPRR2E, SPRR2G, SPRR3, SRY, SSX1, SULF1, TAFA5, TBL1Y, TENM3, TEX35, TGM3, THBS2, TMEM278, TMPRSS11A, TMPRSS11B, TMPRSS11D, TMPRSS11E, TMPRSS11F, TNFAIP6, TPTE, TRARG1, TUBA3C, TWIST1, UCHL1, UGT1A7, VCAN, VGLL3, WFDC5, WNT2, XIRP1
Column: Table2.XLSX-Sheet1-gene_name; Table2.XLSX-Sheet1-gene_id
Caption: Click here for additional data file

Paper: PMC9343808
